Paper: PMC8278476
Gene lists read by software from the paper's tables and supplementary files (Rummagene). Names were converted to human gene symbols, whatever the organism studied; row order is not kept.

Column: Table_6.XLSX-Sheet1-Unnamed_1
Caption: of de novo KSHV-infected human umbilical vascular endothelial cells (HUVECs) (Tagawa et al., 2018; **Supplementary Table 6**)  circRNAs and RNA-binding proteins. Expression levels and contributions to circRNA production of genes that code for RNA-binding proteins [based on Queiroz et al. (2019) and Urdaneta et al. (2019)] are compiled based on publicly available data. Log2 Fold changes of gene expressions in KSHV-infected HUVECs (infected vs mock) are based on (Tagawa et al., 2018). Primary human umbilical vascular endothelial cells (HUVECs) were infected with KSHV. Effects on circRNA productions were determined by high-throughput screen and based on (Li et al., 2017)  Click here for additional data file
Genes (1648): EIF3H HCFC1 PABPC3 PM20D2 MOV10 USP7 SSRP1 ZNF622 YWHAH ASPH P4HB NUP50 OSBPL10 SMARCA5 ZZEF1 PA2G4 RPL26 HIP1R HMGA1 ZFR UBR3 ALDH16A1 RPS2 DDX23 CDK5 TIMM10 RAPGEF6 SNRPD3 CCT4 NOL9 RBM17 DDX49 ZRANB2 COPB1 EIF1AX HTATSF1 NKRF BIRC6 ATP1A1 SACS RBM25 ACAT1 SMC4 FDXR RPS23 SHC1 ERAL1 FBF1 MSN DPYSL3 MYH9 RPS29 CSK ADSS2 PINX1 EP400 ALDH7A1 TOMM34 SCRIB CPNE3 RRP7A COPA DENR CEP63 SBF1 PPP4R1 RAD50 DUSP11 TRIM33 OTUB1 FBXO38 LTA4H PHF8 MED12 POLR1F MAPRE1 RPS28 PHF6 POLA1 CAPZB MRPL43 FADS2 GRWD1 ARPC1B CASK CYFIP1 ARHGEF2 LIMA1 MRPS18A ZNF326 H4C13 TBCD LAS1L TP53BP1 BCCIP USP8 TCF20 ATXN2 RRP1 EWSR1 FNDC3B ZC3H18 GTPBP4 MRM1 IQGAP1 TUBB ESF1 DNTTIP2 ATAD2 PFN2 MCM6 SPAG9 FRYL PDLIM1 VDAC2 PPP2R2A SAP18 MBNL3 GAK KIF15 ABCF3 C11orf68 FKBP4 RPL14 FARSB PDCD6IP PDAP1 SDHA CISD1 WDR6 ERC1 MYL6 ACAA2 LARS1 DDX17 PCM1 C8orf33 SF3B3 TRRAP FKBP5 AHCY WBP11 MRPL41 KPNA4 DYNC2H1 AP2B1 PPP2R1B USP10 ZFC3H1 CRKL PICALM ARHGEF1 HMGB2 PAF1 KPNB1 TELO2 FAU FASTKD2 BMS1 KPNA2 BOP1 CNOT12 PRKAA1 DTX3L SNRPF NCF2 HK1 CDC42BPB MATR3 RPL22 DHX37 COPB2 AAK1 PUM2 NPM1 CPEB4 ANKZF1 YTHDC1 LSS MAP3K4 LMNB2 EIF3I FANCI PTCD2 SYMPK FHOD1 RANBP6 PPAT ITPR3 EMILIN2 TRIP13 GTF2I PARD3 STRAP CFL1 DNMBP TDRD3 UNC45A DHX15 AP3D1 LMNA NDUFS1 UBE3A RPAP1 SEC24C MCM5 CDC37 MYBBP1A PAICS MCM7 HECTD3 POLR1B KNTC1 IARS2 ELAVL1 PPFIA1 KIF11 IMMT CYFIP2 EIF5A NOL8 BRCA1 BICD2 SUPV3L1 DSTN PTBP1 EIF5 RAN ETFA EPB41L2 DLD LSM2 HSPH1 RANBP2 MRPL13 CSE1L MRPL2 RPL10A YARS1 NR3C1 ARL6IP4 NCAPD2 PABPC4 KIFC1 RAD23B HSPA5 SPAG5 ANLN SART3 ACLY AHNAK MEX3C LTV1 NKTR MKI67 SRPK2 H4C5 MAGED1 SRRM1 MDN1 CCNK PAK2 PTPN12 TAF15 USP15 HSP90AB1 RRBP1 ISG20L2 GAR1 PPAN VCPIP1 PSMA4 APOBEC3B PUF60 RCC2 NUP160 RBM34 USP9X SF3B6 TUBB2A INPP5B LMAN1 CLIC4 VPS35 MAGOHB QTRT1 EIF3D MYO6 AP1B1 HSPB1 RAB5C NCAPD3 GSTO1 TXNRD1 GDI2 RPS3 SDCBP FMR1 RRM1 GBF1 MRPS23 CYRIB HIP1 HDAC2 SAMD4A PRPF31 HSPA8 GOT2 GAPDH DUS3L POLR1A FHL2 RPL10 DYNC1I2 AFF4 HERC2 RRP12 TUBGCP6 PSIP1 RPS9 UHMK1 CSNK1A1 NAP1L4 WDR91 MSH2 RPL28 EIF3B RPS3A SLMAP HEXIM2 HEATR5B RPLP0 DYNLL1 GNL3 TMPO KHDRBS1 H1-2 WDR77 EEF1D DDB1 RPA1 MYH10 GNAI3 CHD2 LIMD1 MYO1C PABPC1 POLRMT TBC1D15 CRYBG3 PEPD SUPT6H THUMPD3 TJP2 SEC23B EIF2S2 MRPL1 TRIP6 RPL32 SETD2 ARPC3 RSF1 DBN1 DDX46 PPP5C ZC3H14 VARS2 STRN ANXA11 CEP192 MCM4 DHX57 FEN1 BUB3 NVL CCT6A SUPT5H XPOT RBM33 NOP2 SF3B1 RAB14 PGK1 RBM3 CKAP2 PARK7 MRPL24 INF2 SRM DHX8 NARS1 HADHB SMARCC2 EFTUD2 RPL36 RNF20 EIF3A GYS1 UBR4 KPNA1 LUC7L PCBP2 MALT1 RPS5 CCT5 ZC3H11A APOBEC3C CSRP1 IPO8 BZW1 MEPCE CEP170 RHOA MAP4K4 MRPS9 NPEPPS PAWR CLIC1 ZNF598 TYMS FTSJ3 LUZP1 PRPF38B SMC3 DAP ATM DDX24 RBBP6 ARAP1 ACAT2 RPL11 PPM1G MSH3 SMC2 GON4L GATAD2A POLM PDCD11 GNL2 CSTF2T ZCCHC9 SRPK1 MRPL42 TIA1 BUB1B DYNC1LI1 KRI1 SDAD1 PKP4 DBNL PTK2 PARP14 FXR1 FABP5 CORO7 TXNDC5 DOCK7 URB2 RIOK2 PABPN1 SRCAP LCP1 SQSTM1 APC RPL23 NFKB2 SKIC3 IQGAP3 CSTF2 ANKHD1 SIPA1 BAZ2A ELAC2 STIP1 CCDC14 LPP EIF2S3 MFAP1 SRP68 DST HNRNPR CAST EIF4A3 RPL18 RNF40 TOPBP1 NKAP EIF4H MBD2 ARGLU1 DNAJC2 DGKA ARID1A MRPS6 PYCR2 DNAJA1 IMPDH2 UHRF2 AMOTL1 SON GPD2 MAP7D1 AIP GTF3C1 TARBP1 PYGL TUFM RPL37 SOAT1 GART STAT1 CAPN2 AKAP13 TBC1D4 VCL ANP32B HADHA IKBKG RPL19 PDS5A R3HDM1 MDC1 SF3B4 CHD4 HERC1 CCT8 RPP30 PDLIM5 LARP7 THOC2 HTT AP2A1 SP100 NOP16 GRN CENPE SMG1 RPL8 TLN2 RBMX ATIC RPS12 PREP FASN RNPEP RANBP3 DLGAP5 UPF3B RSRC2 RBM12B PAFAH1B3 CUL4B GTF3C3 SLK RPL27 WDR18 DDX50 GTF2F1 YWHAE MED14 TNRC6A CDK5RAP2 PSMC3 U2AF2 OAS3 DDX1 RB1CC1 ACO2 TUBGCP3 WDR70 TOP2A SEC31A LYAR PPHLN1 LMO7 DDX51 HDAC6 RBM5 LIMS1 DARS1 NXF1 ATXN2L IPO5 CORO1B SNRNP70 EXOSC10 IRF2BP2 ACOT7 OBI1 EIF4ENIF1 SKIC2 RPL6 YTHDF2 TP53BP2 KHSRP CSTF1 NOSIP EDF1 MCM3AP NSUN2 RAVER1 TOP1 RPS18 BTF3 KIF5B HEXIM1 PDCD4 NUP107 SLTM RPS11 IPO9 PSMD5 GLS NCAPG2 AARS1 PPFIBP1 XPO1 PFN1 ZC3H7B MSH6 GAPVD1 BAIAP2L1 GNAI2 SLC25A13 FUS FYTTD1 SNRNP27 OTUD4 U2AF1L4 TBL2 ACTN1 ADSL DGCR8 WDR5 RAE1 MAP1S TARDBP KRR1 TNPO3 RANGAP1 OCRL CAPNS1 BCL9L CNDP2 RPL27A PPP2R1A KIF1C SEC24B TSC2 TCF25 APEH MPRIP PURB PPP1R13L UTP6 NUFIP2 CHERP THRAP3 DUT PTCD3 HECTD1 R3HDM2 SYTL3 EIF3J ROCK1 MBNL2 NDRG1 ZCCHC3 USP14 ZCCHC7 PCBP1 CKAP4 HDLBP ADNP NEDD1 NUMB CCT3 TARS2 NOL6 PUM1 ATRX DDX31 PXN KIF1B TRMT1 TRIM24 ATL3 ABI3BP ATAD3B RSL1D1 CTR9 SUMO3 BPTF IRF2BP1 RARS1 BLMH ABCE1 AGL GSK3B ZC3H15 TCOF1 SRBD1 PRDX6 FLNB TSC1 CCDC9 SUPT16H UNK CARS1 ASCC2 EIF3C NCOA5 SCAF1 RPL13 PCNA HGS CAPZA1 BRD3 GTSE1 DIS3 FUBP3 U2AF1 LEMD3 OLA1 UBR2 BRD4 SLC4A1AP POLR2A RPL17 G3BP1 EIF3E RPL7L1 FYCO1 TARBP2 HNRNPM HAT1 SPTBN2 CLTC RPSA HNRNPUL1 RTF1 C2CD3 RPL30 CEP350 DAXX CARM1 DDX42 GSR PPP1CB PPA2 TBC1D2 TNS3 WDR62 LRRFIP1 RPS24 PWP2 PSAT1 MSI2 TTLL12 MTHFD1 ALDH18A1 PSMD9 SPTAN1 SUMO2 STAU1 KLC2 WDR33 CNPY2 AATF ZYX AAAS PBRM1 IPO7 DDX52 RPL12 PDE12 TJP1 ZC3HAV1 GTF3C4 KIF14 HNRNPH1 WDR81 USO1 DNPEP EEF2 TAGLN TSLIG3B GLRX3 ZNF318 ERH EPS15 XPC TNPO1 MRPS17 POGZ PEBP1 MYEF2 MAP1B SLC16A1 DDX27 MBNL1 PSMF1 GRSF1 TRIM28 NUP93 SNW1 TXLNA KIF2C ABCF1 MICALL2 MTA2 GMPS NOM1 HNRNPAB DDX56 TANC1 PRR3 VASP FAT2 GATAD2B ACBD3 GRB2 MIB1 PYGB UTP3 ADRM1 DLAT NASP AKAP9 MAT2B NHP2 ARHGEF12 CNBP ZMYND8 NISCH TBL3 HMGB1 MPST COPG2 TRIM56 PLS1 RBM4 RPL5 H4C4 GPI RBM39 UBR5 HNRNPU REXO4 RBM10 NOL11 ARFGEF2 CHORDC1 MRPL4 RAB3GAP2 PAK4 RBM15 DICER1 SRP72 CBL PRMT1 ZMYM3 CTNNA1 BAZ1B LSM14A C1QBP FIP1L1 PCK2 IMP3 DHX9 UTRN PARP12 PRPF38A ILF3 RABGAP1 TPI1 TRA2A KIF4A DNAJC13 FASTKD4 ESPL1 EXOC4 IRGQ GEMIN5 LRCH3 MRPS30 HNRNPC HEATR1 RPL26L1 ACP1 SAFB RPL35A STAU2 HELZ UBE2O DPYSL2 H4C6 SETD1A INTS3 CAND1 KIDINS220 CCT2 EIF2A ARHGAP21 RUVBL2 KARS1 ZC3H7A PIBF1 CAPG TSLIG3A H1-4 ALKBH5 CBX5 DNAJA2 CBX3 BYSL PSMD7 VPS13C NCKIPSD ZC3H13 LGALS3 FAM120A HSPD1 PMPCB FARSA TXNL1 TPX2 CDC42 DAGLB LRBA RRAS2 SMAP1 OGFR RBMS1 EIF4G1 SPATS2 H4C2 OSBP METAP1 CSRP2 ABT1 AKAP8L BRD2 GNL1 TCERG1 RPL4 TMOD3 USP34 MACF1 ZNF419 PTCD1 RDX HEATR6 SEC62 FDPS PCMT1 IPO4 CCNB2 TRIM25 RBMX2 FHL1 NCOR1 MPHOSPH10 MRPL45 EEF1B2 IWS1 HP1BP3 UBA6 PSME4 LSM3 RBM8A PRKRA EIF6 KIF20A ACSL3 RECQL4 COIL NAT10 FH RPL7A EML4 CYB5R3 TCP1 PPP1R10 CPEB2 TSR1 NUCKS1 ARFGAP3 MCM2 RPL34 ZNFX1 PTPN23 KANK2 MTHFD1L PELP1 ANXA6 FBL RPAP2 SACM1L CANX EIF4G3 UTP18 SEC16A HSP90AA1 HNRNPUL2 RAB3GAP1 RBBP4 PAFAH1B2 RRS1 SEC13 SAFB2 AHCTF1 DDX20 VPS16 RBBP7 MTDH XRN1 PRPF40B ALDH9A1 HNRNPL ABCF2 NCBP1 HNRNPA1 RTN4 URB1 RBM41 TEX10 ZMYM4 PDIA4 RBM14 GPATCH8 KLC1 RACGAP1 MAD1L1 MICALL1 CLIP1 TBC1D5 RCC1 ELAVL2 MED23 MAT2A RICTOR AKAP8 ARID1B ATF7IP RPL23A CNOT2 NFKB1 MAPK1 LDHA MRPL20 RBM38 DHX16 HK2 YTHDF1 PDLIM7 OSBPL3 CPEB3 TMSB4X NDC80 CHAF1A CDKN2AIP TLN1 STAT6 TARS1 RPL3 H4C11 RYBP DYNC1H1 API5 LLGL1 VAPA LASP1 KIF23 RHOT2 HSD17B10 EIF4G2 HMGB3 UTP23 SKP1 PPP1CA MON2 YWHAG TNRC6B XAB2 ILF2 PIK3C2A ANP32A AP3B1 SND1 WDR75 CEP55 DDX21 BLM THADA GLO1 MARCKSL1 NCAPH AASDHPPT FCF1 SET TTK TRIO DKC1 DRG1 AGPS IGF2BP1 QKI SETD3 PIN1 RBM28 VDAC1 XPO5 H4C8 BTAF1 KHDRBS3 IARS1 RNF213 PPA1 KIF2A RALY CIZ1 MYCBP2 ENO1 HNRNPH3 CCT7 SUCLG1 EIF2B4 UBE4B LGALS1 DCTN1 OAT AMPD2 H4C16 HSPA9 RPL21 KPNA6 CHD8 ARHGDIA PURA SCAMP1 PDIA6 POLR2B SGTA PPID ABCB7 PRPF19 RNF214 YLPM1 TRMT2A HNRNPF CDK9 PML CEP250 RPS6KA3 POLG SNRPD1 SERBP1 SMN1 UBTF NUP88 GIGYF2 PSMD2 LARP4 GIT1 CC2D1A HUWE1 RANBP9 TSN LSM5 ZNF185 TIAL1 POLR3G ATP6V1A DDX54 TUBA4A SEC63 PSMC6 MRPL37 RBM23 DDX55 GPATCH4 LBR LEO1 RNH1 AKAP12 NHSL3 SMPD4 HEATR3 DZIP3 PPP1CC PDIA3 TRIP12 GFPT1 ABLIM1 RPS13 CKAP5 CCDC77 TNPO2 ACSL4 NMT1 CSDE1 SF3A1 PPP1R12A CS NOB1 OXSR1 TK1 TBCA UPF1 CAPRIN1 USP36 EDC3 FTH1 IK UBAP2 NUCLEOLIN PHRF1 NFX1 BRD9 PLRG1 MAP2K1 SIPA1L1 PRPF6 ADI1 EIF4B POLR1G VCP DDX6 SNRPA1 STXBP4 CDV3 TUBA1C ATR RBM19 NOL10 CASC3 TRAP1 PFAS CCDC86 OPA1 XRN2 RPS10 AKAP1 DDX10 SART1 LMNB1 EMG1 SEC23IP GOLGB1 PES1 RUVBL1 NF1 ARFGAP1 RBM12 MED15 ATP6V1B2 UQCRC1 MRPS5 POLR3A RUFY1 NAP1L1 SH3KBP1 PHF5A UBA1 MACROH2A1 XPO7 SEC23A USP5 NUP214 LSM14B HNRNPD SIN3A EDC4 INTS1 RPL15 APEX1 ACTR3 RBM7 LRRC59 ATP2A2 GSPT1 PCF11 GTPBP1 NSUN5 ODF2 CTNND1 RBM6 FUBP1 ZCCHC8 HMGCS1 PHGDH TRIM27 CAP1 CAD UTP15 POP1 TFG RPS25 SFPQ NOC3L AGK DYNC1LI2 LLPH PCNT RAVER2 DCP1A CIT TLE3 SMC1A MYO18A TRIP11 RPUSD4 XPNPEP1 POLE3 HNRNPA3 GCC2 DDX3X ETF1 FXR2 FER CLASP2 ANP32E YWHAB RIOK1 MRPL15 MGA ZW10 YWHAQ NUP98 CCAR1 KTN1 FKBP8 OGDH MED13 RPS4X ACACA GEMIN4 CDC5L SEC61B PSMC1 PRKAR2A MAGED2 IMP4 POLE RNF31 EPRS1 PARP4 NCAPG ZNF579 RIF1 NOP14 NUDC ZNF638 ANAPC1 G6PD MEX3A NOC2L RNPS1 HSPA4 SLC12A2 DLST ASNS RBM45 FLNA EIF4A1 NUP35 DHX36 EBNA1BP2 AARS2 NCOR2 PALS1 GOT1 PNN HSD17B4 SMN2 PTPN11 TPP2 CREBBP EIF2S1 MYLK NIPBL SENP3 SRP19 NUP133 NUP188 PITRM1 NPM3 SUB1 NFXL1 RPS16 SYNE2 ZNF687 SRP54 GBE1 HDGF INPPL1 HDAC1 AQR LRPPRC PRKDC FBXL18 NMD3 RPS6 WARS1 RPL7 POLD1 NSF RSRC1 IDH2 WDR46 KATNB1 GOLGA3 KPNA3 CCDC124 PKN2 PSMD6 RBM22 WNK1 CORO1C CFDP1 SHMT2 PC RRP15 UTP20 H4C3 PLCB3 DHX29 NNT SSB DHX30 PRPF8 PHF3 THOP1 ZC3H10 SURF6 CDC73 PPIL4 MYBL2 PRP4K NME1 INCENP UHRF1 CHD1 PNO1 SNRPA ANKFY1 ARK2N PIK3R4 RBMS2 CIRBP WDR36 PPM1B DNMT1 RO60 SF3A3 NONO LRRC47 RPL13A EEA1 BAG3 MRPL28 ACO1 CTTN DIAPH1 CHTF18 G3BP2 H1-10 TKT SECISBP2 MRPS15 MDH1 PRC1 DIP2B STRBP PLCG1 SNRPD2 SMARCC1 UTP14A RPL24 CPSF1 EIF2AK2 YTHDC2 CPSF2 TPR EMD ARFGEF1 ADARB1 SMU1 ACADVL NUP85 ITPR2 ZC3H8 ZCRB1 DDX5 CCDC59 PLAA GIPC1 TOP2B FKBP3 SPEN RBM4B FLII HNRNPA0 ACIN1 RPS19 TWF1 ANKRD17 ZNF207 RAB10 CLASP1 USP24 PHF14 ROCK2 NPLOC4 MRPL21 TPT1 CACYBP GPX1 YWHAZ RRP9 ELL CLTA GCLC ALDH1L2 SYNCRIP EIF3G ADNP2 BCLAF1 PCBP4 YBX1 TAGLN2 DIDO1 RPRD2 SIPA1L3 UBAP2L NUDCD2 OFD1 DDX18 ILK PDHB RANBP1 NEK9 LDHB SPECC1L PGD SETDB1 CNN3 DPP3 HNRNPA2B1 ZFP36L1 DDX41 BZW2 SEC24D HDAC7 DDX47 TRUB2 PHB1 SMARCA2 GNL3L YES1 CLTB CAPN1 DNAJC7 RBM42 H4C12 RPS14 RPS7 RRP1B NUP205 ASCC3 PSMC2 XRCC5 PHIP ATXN10 PARP1 SLC20A1 TUT1 MRPL27 DAZAP1 ALDH6A1 PPIG NGDN SF1 ZC3H4 JMJD6 PATL1 PSPC1 MCM3 EZR IFI16 LARP1 CEP97 GNB1 CPSF6 ADAR BUB1 WASF2 PTBP2 PRDX5 PALLD NOLC1 PSMD1 EIF5B RC3H1 GOLGA2 CDC20 CSTB MRPL3 CNOT4 PI4KA CNOT1 ARCN1 TUBGCP2 PRMT5 CNN2 HNRNPK FBXO28 CDK4 SEC24A SMNDC1 TOE1 IGF2BP3 MMS19 AP2A2 POLDIP3 SF3B2 PGAM1 RBM26 PALM2AKAP2 PRPF3 ZFP91 THUMPD1 DEK WDHD1 SRRM2 DDX28 TUBB6 MRPS7 HSPBP1 VARS1 LIG3 ACTN4 XRCC6 YTHDF3 CLINT1 SNRNP200 SMARCA4
